Paper: PMC12288793
Source: Rummagene, which extracts columns of genes from supplementary tables. Genes are given as human symbols even where the study used another organism, and not in the table's order.

Column: MEC-34-e17327-s001.docx-3-Gene
Genes (59): AR, AVPR1A, CALCB, CNR1, DDC, DRD1, DRD2, DRD3, DRD5, ESR1, ESR2, GABBR1, GABBR2, GABRB1, GABRB2, GABRR3, GAL, GALR1, GALR3, GHR, GHRH, GHSR, GNRH1, GNRH2, HTR1A, HTR1B, HTR1F, HTR2A, HTR2C, HTR6, HTR7, HTRA2, INSR, MC3R, NPVF, NPY, NPY1R, NPY5R, NTS, NTSR1, OXTR, PDYN, PENK, PGR, POMC, PRLH, PRLR, SRD5A2, SST, SSTR1, SSTR2, SSTR4, TAC1, TH, TRH, TRHR, VIP, VIPR1, VIPR2

Column: MEC-34-e17327-s001.docx-4-Gene
Genes (62): AR, AVPR1A, AVPR1B, CALCB, CNR1, DDC, DRD1, DRD2, DRD3, DRD5, ESR1, ESR2, GABBR1, GABBR2, GABRB1, GABRB2, GABRR3, GAL, GALR1, GALR3, GH1, GHR, GHRH, GHSR, GNRH1, GNRH2, HTR1A, HTR1B, HTR1F, HTR2A, HTR2C, HTR6, HTR7, HTRA2, INSR, MC3R, NPVF, NPY, NPY1R, NPY5R, NTS, NTSR1, OXTR, PDYN, PENK, PGR, POMC, PRL, PRLH, PRLR, SRD5A2, SST, SSTR1, SSTR2, SSTR4, TAC1, TH, TRH, TRHR, VIP, VIPR1, VIPR2

Column: MEC-34-e17327-s001.docx-6-HGNC_Gene_Name
Genes (18): AR, AVP, AVPR1A, AVPR1B, AVPR2, CYP19A1, ESR1, ESR2, GNRH1, OXT, OXTR, PGR, PRL, PRLR, SRD5A2, VIP, VIPR1, VIPR2

Column: MEC-34-e17327-s001.docx-7-gene
Genes (13): AR, AVPR1A, AVPR2, CYP19A1, ESR1, ESR2, GNRH1, PGR, PRLR, SRD5A2, VIP, VIPR1, VIPR2
